Paper: PMC12374755
Source: Rummagene, which extracts columns of genes from supplementary tables. Genes are given as human symbols even where the study used another organism, and not in the table's order.

Column: v1.xml-Table_2-Targetchannel
Genes (5): TRPV1, SCN9A, P2RX7, P2RX3, TRPA1
